Gene lists read by software from the paper's tables and supplementary files (Rummagene). Names were converted to human gene symbols, whatever the organism studied; row order is not kept.

Genes (102): DNAH14, GFAP, PAH, KIF26B, LRP3, AHCTF1, ZSCAN30, SCAF1, PTK2B, USP54, CFI, TASOR, TLN2, MYO6, YBX2, SLC6A14, KRAS, PDE10A, OR51A2, CTBS, DOP1A, RASA1, CPLX4, PLXNB3, C6orf136, DCC, WWC3, ADGRG6, WDR37, MUC21, ZNF215, ADAMTS7, ECE1, LPIN2, SBSN, LAMA2, ZNF468, HOXB13, PICALM, DYNC2H1, MYH8, DCDC1, DDX25, KMT2E, PIEZO2, CASK, AHCYL1, PTPRK, PIP5K1B, STARD8, RAP1GAP, GREB1L, IST1, CARF, KLHDC7B, TAF3, MTCL3, NTSR1, LAMA4, VARS1, ABI1, DCK, CPEB4, ELF2, SIGLEC6, ZNF469, PYGO1, SAMD9, CCPG1, ERLIN2, TRIP4, CSTF3, UXT, TBX4, RPL18A, DMC1, RP1L1, PRKAR1A, REV3L, PSMB4, ZNF431, UNKL, TBCE, MAP3K2, BIRC2, ARHGAP6, CASP9, LMBRD2, FBL, ZNF695, KDF1, COL6A2, ARSH, MTF1, USP17L7, MYH9, PTPN14, ZFHX4, DUSP6, GTSE1, GALNT7, CCL28
Column: 12935_2019_725_MOESM3_ESM.xlsx-Suppl_T2a-Table_S2a_Strelka_Calls_for_somatic_Nonsynonymous_AA_changes_allelic_frequency_0_1_identified_in_each_LGSC_cell_culture_by_WES
Caption: to 66% total genome change and 24-111 mutation calls per cell line (Additional file **3**)  Additional file 3: Table S2. List of all NsMs and genomic aberrations (CNV and NsMs) affecting 61 MAPK-related genes (WES analysis)

Genes (39): CDKN1B, LRR1, CACNA1D, SH2D4A, TMEM74, BACH2, ADGRL1, DNAL4, NOL6, SEPTIN14, CFTR, POGZ, PCDH8, DOCK7, FAM13A, RAD52, RBMS3, DSCAM, LCLAT1, CHI3L2, CADPS, STRN, FOXD4, USP9X, EFCAB6, MAGEB6, RFT1, SSC4D, TM6SF2, C8orf48, KRAS, ADAM2, CNRIP1, BCLAF1, RPTOR, TPRX1, TMEM145, DOCK8, SRSF9
Column: 12935_2019_725_MOESM3_ESM.xlsx-Suppl_T2a-Unnamed_1

Genes (70): BAP1, RRP1, HOXD4, AMMECR1, SERPINH1, ABCB7, BBX, SRBD1, PGAM4, CALD1, PRB4, PIAS1, ZNF292, PRCP, MYH15, FREM1, TMEM131L, CSMD3, DNAH14, EXOC2, LTBP1, ANTXR1, KIF16B, ZNF572, DNM3, OR2T8, KLHL34, OR4K17, DDX60L, COMMD10, TFEC, ERICH6, PITPNC1, ARID1B, ACSL6, PGAM1, MTERF2, BDP1, ZNF233, ARHGAP26, ZNF25, CHL1, C1QBP, LCA5L, TRRAP, ROCK1, TPSG1, MYF6, CLASP1, RALGPS2, PHYHIPL, POLA1, TTC3, SEC11A, KLK4, TMEM253, VPS13C, NRAS, PRTG, ZNF141, LETM1, PPP1R37, SALL3, MKI67, ZNF83, CFAP210, CKAP5, CPA3, HUWE1, WDR49
Column: 12935_2019_725_MOESM3_ESM.xlsx-Suppl_T2a-Unnamed_3

Genes (77): ZBTB41, RRP1, L3MBTL2, FIG4, DAD1, DEFB114, PCGF5, PKHD1, FRAT1, TMEM253, NELFB, LAMA4, KLHL34, UBE2E1, RGS22, FILIP1, TBC1D32, SERPINH1, PNMA5, BAP1, PIAS2, ZNF628, NCAM2, TBC1D12, INSYN2A, ERI1, SPATA22, PTK2B, LTBP1, ARID4B, PRB4, CSMD3, CSMD2, TXNDC11, ETV4, HOXD4, NFXL1, ZNF233, ZNF572, NRAS, PRIM2, XIRP2, SLIT3, FRYL, EXOC1, MUSK, ZNF532, C7orf25, OBSL1, PGAM4, HIF1A, ROBO3, CELSR1, TPR, MYF6, COL24A1, PRTFDC1, GNL2, MAFF, TSGA10, AMMECR1, FANCA, OR5H15, DNAH5, OR4K17, NUMB, RAI14, PGAM1, CDKAL1, TCERG1, ARID1B, COG5, PPP1R37, SMPX, SHCBP1L, KIF20B, ARPC1B
Column: 12935_2019_725_MOESM3_ESM.xlsx-Suppl_T2a-Unnamed_4

Genes (75): ZMYM3, PPARA, CEP162, LIPJ, FLT4, EPHA7, LRRC31, PIWIL2, FOSB, SMTN, SLC10A6, ZNF518A, ZUP1, SPPL2A, TAAR1, AGMAT, TNIP3, SLC2A11, AKAP10, HMMR, CNRIP1, ITPR2, ASPM, STARD9, DNAH8, TENM4, RBAK-RBAKDN, WNK3, SF3A1, KIF13A, SLFN14, GAREM1, FRMPD1, FGFR2, SI, MTOR, ERCC6, PTCHD3, CNTN1, PCYT1B, MUC4, FOXK2, PCGF3, TKTL2, CREBBP, COPS4, NRIP2, ARHGAP20, RMP64, MX2, SPATA31D1, KIAA0319L, EIF2AK2, ASCC3, CLCN3, CDC42BPB, TCEA1, ADGRF1, SRSF5, CCDC28A, VTN, PSMA6, BRD10, MTIF3, FANCB, FCRL5, POPDC2, ST18, OR4C46, EXOC7, PARD3, CCDC88A, CARD10, ADGB, SEZ6L
Column: 12935_2019_725_MOESM3_ESM.xlsx-Suppl_T2a-Unnamed_5

Genes (94): VTN, RAD54B, MED13, IFNA10, BLTP2, ZFC3H1, OS9, OR4C46, FCRL5, RPS6KA3, PTPRK, SETD5, SENP2, VPS50, TCF7, TKTL2, LAMA4, P3H4, CACNA1E, MTREX, DNMT1, OXNAD1, MUC2, SPATA31D1, SPATA31E1, NEMP2, WNK3, CDK8, ST18, TRPC3, CUL1, POPDC2, MAP3K2, MMP8, DEPDC4, WDR17, MAGI1, PCCB, MFSD8, EMID1, SARAF, INTS6, RTN4, CYFIP1, CARD10, RWDD2A, LAMA2, HTT, SMCHD1, COG8, SLC26A8, PIAS2, RFESD, CPNE8, FCHO2, DICER1, TTN, LARS2, COPS4, ABCA1, PCYT1B, NUDT9, RNF11, ABCC2, CREBBP, NFE2L2, KRT7, APOE, ELOVL5, VPS13D, PPP3R1, TENM3, CATSPERB, SCGN, PPIP5K2, LGMN, TRMT9B, COX8C, PDE10A, OR4K14, C10orf88, UBA6, PARP4, HEMGN, ROBO2, FAM184A, ANGEL1, OTUD3, TMEM117, HGF, AKAP10, NSD3, XRN1, LSM1
Column: 12935_2019_725_MOESM3_ESM.xlsx-Suppl_T2a-Unnamed_6

Genes (105): TMEM176A, RGS22, PEAK1, CNGB1, SCAPER, PAMR1, LIPA, STRADB, TASOR, GOLGA3, SNX13, RBMXL3, VPS26C, CCDC116, USP31, HTR1D, PRR21, IL37, CPLANE1, RREB1, SMR3B, CAPS2, MUC2, KIF11, MMP10, C4BPA, PTPRM, RBMXL1, BSCL2, SCN4A, CDHR1, AGAP3, CBX8, STARD8, ANO8, IGSF1, LAMA5, IDH3B, FATE1, OMA1, ATF7IP2, STRN, RABL6, FAM53B, PSMB11, COL26A1, VARS2, FRMPD1, NOTCH4, ZNF583, FBXO9, MAML3, TP53BP1, TBX18, MTTP, MTMR8, ANKRD50, PUM2, PLXNA2, MYPN, VPS13C, NAF1, TUBGCP2, MYH3, NWD2, WDR72, AQP4, PLA2G4E, ING3, AFF2, VAMP4, CD36, POTEF, TMIGD2, TDRD9, TIAM1, GPC3, LTB4R, ULBP3, VIPAS39, MGA, PGM1, TTLL5, ADD1, IGSF9B, YARS2, HMCN1, MCM3AP, TLE2, TBK1, SP100, CALD1, RPGRIP1L, SRFBP1, CYP3A4, MPP4, TARS3, CYP2C18, PLEKHM2, RAB1A, TP53, ADD3, DENND4A, SEC24A, ZNF232
Column: 12935_2019_725_MOESM3_ESM.xlsx-Suppl_T2a-Unnamed_7

Genes (107): URGCP, SPNS2, NWD2, MAP7D3, BRPF3, DGKI, SSBP2, RBMXL3, HMCN1, GNB3, PHTF2, IL37, SUGP2, TTLL5, ROS1, CLCNKA, MYPN, TRPM3, CCDC116, BSCL2, STARD8, SLC24A1, SYNC, FAM53B, LAMA5, SCAF11, MPP4, IDH3B, FRMPD1, PSMB11, TYW1, GAS2, TBX18, MED1, NOTCH4, RBM6, CNGB1, ULBP3, ITIH5, CASP10, TDRD9, TLR10, CAPS2, TMEM161B, PLXNA2, CSMD3, GALNT3, XRCC5, SCAPER, PDE1A, MYH1, ITPR2, AGL, GCDH, ZNF605, PLEKHG5, SLC22A25, F2R, PEAK1, USP31, PLA2G4E, CYP2C18, AGAP3, OGFRL1, TMIGD2, MUC2, PRAMEF2, EHD2, TUBGCP2, PGM1, NPC1, POTEF, RREB1, VIPAS39, TESPA1, YLPM1, VARS2, CPLANE1, UTP6, SCN4A, SEMA3E, ATF7IP2, MARCKS, CDKN2AIP, PRAMEF10, UTP20, MUC5B, ZNF679, TP53, RABL6, CBX8, TRIM23, CNIH2, COL7A1, ING3, WIPF2, PCDH1, THOC2, ASB6, FBLN5, TSEN54, CENPE, PPIL2, IFITM10, SPTBN4, TIAM1, ARID1A
Column: 12935_2019_725_MOESM3_ESM.xlsx-Suppl_T2a-Unnamed_8

Genes (78): CFAP57, ZNF148, AP1AR, TECRL, ZFP90, KIAA1217, SUPT16H, IGBP1, VWDE, ZNF34, C1orf141, KMT2D, PSME4, ZFAND3, COLEC12, CTDSPL2, ZNF675, PCDH15, PAPSS2, KCND3, ZNF365, LRRIQ3, RGMA, WAC, PDILT, LILRB4, NRAS, DHX29, CCDC47, SYCP2, TNPO2, GSTZ1, GNMT, ZNF160, TAX1BP1, EMC3, UBR2, TRIM2, ARID1A, SEC24D, HNRNPD, DSEL, OR6B2, GBP6, TXNRD1, GNAT2, PPP2R1A, EIF2AK4, SCN5A, GCC2, DPYD, CCT6A, WDR17, KIFC3, PCSK6, CACHD1, DSC1, ZKSCAN2, MYB, IL33R, MBD5, PLXDC2, MCM3AP, TRPC4AP, HERC3, GLRA2, EIF4G3, SPTY2D1, PTPRD, SCP2, PACSIN2, TRIP11, DOP1A, ZNRF4, TRAF3IP2, SGCE, MAGEA11, HOXB6
Column: 12935_2019_725_MOESM3_ESM.xlsx-Suppl_T2a-Unnamed_9

Genes (22): RCC2, FSIP2, GIPC1, POLA2, NRAS, BMP5, FNDC1, RBMS3, IRX4, TRIM49, BCAR1, KDM6B, KRAS, CCDC80, TENM1, RIOX1, TTN, NAIP, CPSF1, PCDHA6, PLEC, FAM193B
Column: 12935_2019_725_MOESM3_ESM.xlsx-Suppl_T2a-Unnamed_10

Genes (77): MYCBP2, CMTR2, EYA3, ATM, CNTLN, SUV39H2, FAT1, ATL3, USO1, FAM174B, NCAPG2, EPHA10, DPP6, LAMB1, PCMT1, USP40, SORT1, PAFAH1B1, IRS4, FERMT2, SP140, NAA50, SLC8A1, PPP1R12A, MMP10, MAX, PCDHB1, COL24A1, YTHDC2, SYCP1, RBM19, KIAA0586, ZBTB38, ODC1, IARS1, CBFA2T3, DOP1B, ERICH3, DRC9, SLC22A4, TRPC7, RCC1, ACACA, CAD, ZNF232, JARID2, KIAA0232, MATCAP2, ANTXRL, GORASP1, NUAK1, RLF, SLC41A2, LRRC8C, SNX22, SACS, AP2B1, TTLL7, CCSER1, PKHD1L1, DOCK5, PRDM16, TAX1BP1, CSDE1, NF1, RERE, RAB11FIP5, COL5A2, VHLL, TCERG1L, C8orf48, ICMT, THSD7A, SNX4, DOCK2, BIRC6, FBXO31
Column: 12935_2019_725_MOESM3_ESM.xlsx-Suppl_T2a-Unnamed_11

Genes (57): AFM, VPS53, KRTAP21-3, TAS2R16, RNF103, GXYLT1, OR8D2, CDADC1, DMD, ZNF836, PKD2, COL6A3, BAG5, REEP1, PIWIL4, SCN3A, SMC3, OGT, FNBP4, ARMC3, SIGLEC8, C2CD3, WDR19, AKAP13, CTDP1, WDFY3, SH3GL3, RFC2, RPGR, DOCK4, SEC23IP, DOK7, RNPC3, GRB14, ARID1A, DDX60, SMARCA4, CFAP251, RSL1D1, CFAP70, KDM4D, PDGFD, SYNCRIP, ESCO1, CLCA4, CILK1, DHRS2, RPL35, GOLGA6L9, HOATZ, DDX6, SLC3A1, MLYCD, GOLGA8M, UBA6, MASP2, MUC5B
Column: 12935_2019_725_MOESM3_ESM.xlsx-Suppl_T2a-Unnamed_12

Genes (33): CTNND1, OSBPL8, CT45A5, DNAJC13, MEGF10, LIN9, MXRA7, POSTN, SP110, OTOGL, PCDH15, CATSPERT, SNED1, DPYD, ROBO2, FYB1, PSMC6, SLC5A11, MOB2, PODNL1, LTF, NSUN7, MNDA, SPEN, IFT81, MACF1, ATP9A, PSMG2, GFRAL, ZNF215, KCNG3, EPB41L1, SCAF4
Column: 12935_2019_725_MOESM3_ESM.xlsx-Suppl_T2a-Unnamed_13

Genes (64): ZNF568, SRRM4, SOCS7, ATRX, MOXD1, TTN, NLRC4, TOB2, TBX4, HERC4, MRTFB, LRP1B, HMCN1, FAM110A, PRDM2, COL21A1, USP34, TUFT1, ATR, NUP188, GNPNAT1, DDX60L, CTTNBP2, DCAF8L1, TSGA10, FBF1, CDC20B, BRAT1, DRICH1, ETV3, MCOLN1, DENND4B, ANKRD30A, FCN1, ATP13A2, KMT2E, LRIG2, SLC5A8, MUC4, TSTD3P, IHH, PAX7, OR5AS1, PRR12, MAGEL2, VPS35, SYT16, XRCC4, ZNF543, ASH2L, PAPPA2, SLC22A24, CRYBG2, ESR1, ADGRD2, LRIG3, OR2AG1, BRAF, UBE2N, ZFYVE16, COL11A1, MROH6, ALDH1A1, PRPF31
Column: 12935_2019_725_MOESM3_ESM.xlsx-Suppl_T2a-Unnamed_14

Paper: PMC6325847
